Gene lists read by software from the paper's tables and supplementary files (Rummagene). Names were converted to human gene symbols, whatever the organism studied; row order is not kept.

Genes (57): GSTM3 RPL23 UQCRFS1 SND1 EIF4H SERPINH1 MUC1 PALM2AKAP2 SERPINB6 PML RPL30 MGP HNRNPH2 APOE RUVBL2 RPS15 TXN ACP1 CAPZA2 TMPO LRP1 POR TRA2B VDAC1 VAPA RALA KHSRP CORO1B RPL5 COL15A1 MT-CO2 PABPC1 GNAQ PDHB NDUFA13 ATP6V1A HNRNPUL2 LGALS3BP C1orf116 COL4A4 ATIC SEPTIN9 IDH2 DERA DLST RPS17 ACAA2 TMT1A TST LCN2 HNRNPA0 G6PD CNN3 RPL19 LMAN2 STAT3 VPS35
Column: txd-11-e1800.nxml-TABLE_1-Protein

Genes (57): CAPZA1 LGALS3BP SERPINB6 HEBP1 RPL30 ATP6V1B2 PYCARD EEF2 DERA SFTPA2 C1orf116 UQCRFS1 MAPK3 TMPO TXN RPL23 PSME2 RPL24 ACAA2 GSTM3 ARHGDIA FBP1 EDF1 AK2 ARHGDIB ARPC1B NDUFA13 FASN PA2G4 CORO1B DLST HDGF NAPRT PSMA4 CCT7 MT-CO2 EIF4B HNRNPA0 APRT G6PD CCT2 ACOT2 PSMB10 OXSR1 SEPTIN9 TYMP PRDX2 SERPINH1 ERP44 POR COPG1 VARS1 BLVRA RPS15 PRPS1 LPCAT1 KNG1
Column: txd-11-e1800.nxml-TABLE_2-Protein

Genes (56): PPIB TPI1 QDPR APOL2 GSTK1 RPS11 NONO SERPINH1 SNRPA RPL10 PGAM1 SERPINF1 SEPTIN9 RPL27 QKI GNAQ ACP1 RPS4X EMILIN1 SAR1A NECAP2 SRP14 COTL1 EIF3F LYPLA1 NDUFA9 RPS10 NPEPPS SERPINB9 UQCRC2 SERPINB1 STING1 DEFA1 RPL23 AKR1A1 LGALS1 ETFB HSD17B10 RPS8 RALB PDLIM3 NAGK THY1 MAN2B1 PSMB9 NDUFA13 CTSZ DPM1 LMAN2 RPL3 PRPSAP1 TOR1AIP1 MFAP4 RHOA ATP5MG PFN1
Column: txd-11-e1800.nxml-TABLE_3-Protein

Genes (44): PGRMC2 PA2G4 CAPZA2 POR TXN COL4A4 SND1 LGALS3BP TNS1 ITGB1 KPNB1 DHX9 CCT7 MAPK3 GNAQ TMPO SERPINB6 ESAM ALDH1A1 RPL5 HNRNPUL2 RPL30 ACADVL HNRNPH2 CTNND1 C1orf116 STAT3 LPCAT1 RALA HSPA9 CORO1B RUVBL2 PDHB SCEL GOT2 FH RPL24 PALM2AKAP2 UQCRFS1 CCT8 ACAA2 TST CBR1 GPD2
Column: txd-11-e1800.nxml-TABLE_4-Protein

Genes (27): DDX5 TNC POTEI GNB4 CCL4 UBA52 HBB TUBB6 DDX3X DDX39A KRT13 ETFA EIF4A2 WARS1 CD163 PPP1CB LMCD1 H2AX EPX KRT6B SCN2A SFN NME1 RAB8B RBMXL1 RAP1A TUBB
Column: txd-11-e1800-s001.pdf-1-Alternate_ID

Genes (40): SOD1 RAB5B CD55 ACAN RPS20 RPL9 CLIC5 CCT6A AKR1B1 ACAA1 RPS7 RAB5A EEF1D RPL32 SRSF3 MTARC2 MPST G3BP1 HNRNPDL PSME1 GSTK1 SERPINB9 SDHA GNAI3 CYB5A PCK2 RPL14 RPL28 RALY TXNDC5 PALLD DECR1 HLA-E COTL1 SNRNP70 PRDX4 FUBP3 ESD U2AF2 GRHPR
Column: txd-11-e1800-s001.pdf-2-RAC2

Genes (40): S100A10 NDUFA9 PLS1 PGLS NDUFS1 ECHS1 ENAH SULT1A1 ALDH7A1 KRT31 BUB3 RASIP1 MDH1 GRB2 SEC24C PDLIM5 LRRC47 ALDH1B1 EPPK1 KHDRBS1 ANP32A NDUFS3 RNPEP ECI1 HEXB DDB1 ITGA1 SUCLG2 LOC102724023 RPL21 QARS1 PTMA PHGDH CTSH GNA13 HAPLN1 ACOT9 HSPB6 APOL2 PTBP3
Column: txd-11-e1800-s001.pdf-3-PARVA

Genes (38): CCAR2 ACADM NSFL1C PPA1 EWSR1 QDPR IDH3A USP5 HIBADH SET SULT1A3 APOA1 MARCKS RPL38 APEX1 CYRIB NIBAN2 ST13 HINT1 PSMB5 GC CLIC2 RPS26 ACAT2 LRPPRC TES GNG12 HEXA ARPC5 DDRGK1 AGR3 GALK1 PRCP EEF1B2 NDRG1 EIF3I FARSB STAT1
Column: txd-11-e1800-s001.pdf-4-SAP18

Genes (42): PFKP MAPRE1 RPS29 TMED4 SF1 SDHB CMPK1 SNRPA PYGL PPM1F DYNLL2 ATP6V1G1 HLA-DPA1 EIF3E TAPBP ADH5 AP1B1 SNRPD3 NIPSNAP3A UBE2L3 DUT LEMD2 ACO1 CTSC PXN GSTM1 THBD ATL3 HIBCH RTRAF EIF3F ANP32B RAP2B YBX3 RPL36AL LAMTOR1 EIF3G PURB GUSB PSMC4 SNRPF EIF3D
Column: txd-11-e1800-s001.pdf-5-VCAN

Genes (36): CASP1 MGST3 SHMT2 SERPINF1 CORO7 HLA-DPB1 ITGA5 GNS CPSF6 NDUFS8 SSBP1 MAN2B1 ME2 DLAT PSMC6 SH3GLB1 SBSPON LYPLA1 PLIN3 PSMD9 SNRPA1 VAPB CELF2 NHERF1 MTCH2 C1QBP NECAP2 SSR4 CNOT12 RNASE4 TWF2 RBM39 GLOD4 ISOC1 SEC13 RAD23B
Column: txd-11-e1800-s001.pdf-6-PSMD5

Genes (37): PSMB6 B2M VAMP8 HLA-DQB1 TOM1 SARS1 PRPSAP1 NDUFS2 SERPING1 FKBP3 GBP1 NDUFA2 ETHE1 ECHDC1 GMFG GFUS PFKM GGT5 SLC25A11 NDUFA6 NARS1 PAXX TXNRD1 ARF6 NDUFV1 TMED7 CRIP1 GPD1L STX12 OSTF1 RPLP1 GSR PDLIM3 MAP1S DPM1 RBM3 SLC34A2
Column: txd-11-e1800-s001.pdf-7-SRP9

Genes (38): ISOC2 NIPSNAP1 NNMT LIMA1 AZGP1 RPL29 SNU13 DHRS7 TACSTD2 STOML2 PCCB PABPN1 EIF3H EIF2S3 GMPPA VPS26A MBNL1 PGM2 KGD4 HAGH RBBP4 CD59 MAGOHB FAH NTPCR ADSL DDX6 PTPA KRT85 MAT2A C1QB CDK5RAP3 UQCRB PSMD13 MFGE8 CPVL FAM120A HDLBP
Column: txd-11-e1800-s001.pdf-8-SAMM50

Genes (42): PLEKHO2 ABLIM1 GYG1 PSMD6 TRAP1 EVL COXFA4 NIPSNAP2 MYO1D SLIRP TCEA1 PAICS RARRES2 EIF4E TXNDC17 UBXN1 MGST1 ADAM10 FUCA1 DAG1 SUCLG1 SNX1 SFXN1 GLB1 OAS3 NAMPT NDUFA5 RNASE2 PAPLN GLRX ATP6V1E1 LSP1 SMTN ENG SSB RARS1 EIF4G1 MLF2 AARS1 COX4I1 CPSF7 LANCL1
Column: txd-11-e1800-s001.pdf-9-APOBR

Genes (38): SEC23B CLTB SBDS NIT2 SNAP23 EIF5 G3BP2 CSNK2A3 KRT86 IMPA1 CRKL QKI SCPEP1 ACADS M6PR NDUFA12 MRC1 COX6C FCGRT MAB21L4 RDH11 HUWE1 ITGAV RO60 PTPRC CHTOP HDHD2 MAPK14 EIF4G2 SIAE ALOX5 MZB1 RPS21 TBCA QSOX1 PDAP1 API5 CYC1
Column: txd-11-e1800-s001.pdf-10-SPR

Genes (39): LAMTOR3 TSN CNBP MARS1 RP2 FXR1 SCP2 SRPRB XRN2 CTBP1 MOB1B PDCD4 SH3GLB2 FARSA HMGN1 IGFBP7 ATP5F1D BTF3 EIF3K LAMP3 ADPGK SCCPDH STAB1 ABHD11 PMPCB SYNM FN3KRP UPF1 IPO5 SUMF2 FOLR1 SGSH ALDH18A1 TRIP6 NDUFB4 DOK2 UBE2I MTAP ATP5ME
Column: txd-11-e1800-s001.pdf-11-MAP2K2

Genes (40): LXN MTDH PSMD12 PLXDC2 TMX1 PMVK ATP6V1H LIPA H6PD AGA TPT1 MAVS COA3 DSG1 THEM6 HMGB2 GLUL TRAPPC3 ACOT13 NUDT16 C1QC HMOX1 SF3A2 AIMP2 SEC61B TIA1 SNRNP40 CPT1A IBA57 CDH5 CTSA NAAA C8G SNX6 PRKRA LSS GIPC1 RAB25 GSTT1 MAP2K1
Column: txd-11-e1800-s001.pdf-12-Lin7c

Genes (40): PLPBP FAF2 NDUFV2 CST3 SPON1 RBPMS MCCC2 LGMN PSMF1 GCHFR RCC1 UBE2K CDV3 EMILIN2 IST1 S100A16 BSG GMPPB PALM CPM FKBP2 CEACAM8 LSM6 MYO1F RENBP MYO1G CRYL1 RTCA IGF2BP2 ITLN1 EIF6 ADK PYM1 GSS MPIG6B DTD1 BAX TAP1 POLDIP3 PCOLCE
Column: txd-11-e1800-s001.pdf-13-NANS

Genes (40): RBM4 PTPN1 AIP VPS4B STXBP6 CYB5B LRPAP1 ARL1 CD99 ERO1A PNPO SEPHS1 COX6B1 SLC25A12 CD34 CNPY2 TFG COMMD9 SIPA1 CD68 RFTN1 LBP ATP1B1 PGM2L1 RNPS1 MXRA7 SEMA3B DTYMK TRIOBP BPNT1 DMBT1 ARPC1A PSMD3 EIF1AX PRRC1 COPE NCLN PPM1A GCDH CTSL
Column: txd-11-e1800-s001.pdf-14-NUTF2

Genes (41): AAMDC GARS1 CD63 DYNLRB1 PSMB7 HSD17B8 DHRS7B NAGLU TOMM22 PITHD1 ACP2 SYNPO EIF3M ADRM1 CISD2 NMT1 NSDHL LGALSL CD5L AIF1 TIMM50 SPARCL1 ECHDC3 HMBS LGALS9 SNTB1 FN3K NCOA5 SCAMP2 CZIB MMRN2 MDP1 MAT2B FBLIM1 MLEC CALU APOBEC3C TUBG1 SH3GL1 CCS COPB2
Column: txd-11-e1800-s001.pdf-15-EIF1

Genes (37): DUSP23 RAB23 COPS8 SRP19 ME1 CRTAC1 SRPX PPP4R1 MTX1 PLSCR1 GNL1 CSTF2 MRPS23 PFDN2 TSLIG3B TOMM40 FIP1L1 DNPH1 NUP35 EIF2S2 SMARCD2 ATP5MK EMC2 ARSA ASPN PLTP NUMB MRPL38 GCN1 AEBP1 THSD4 IARS1 MFF OSGEP FABP3 RELA TIMP1
Column: txd-11-e1800-s001.pdf-16-ISG20

Genes (40): TIPRL COLGALT1 PGLYRP2 SRRM1 SORBS2 ACAD9 LYPLA2 EML2 WAS FOLR2 TRMT112 SAA2 UBE2M CTBP2 PRG4 AP1M1 GUK1 RDH14 ROCK2 ATP6V1D C1S TPPP NDUFB7 NDUFA7 ALDH5A1 PLOD3 HEBP2 FKBP10 ARHGEF2 PXDN FCER1G FAHD1 GFPT1 CFD UBA7 OXCT1 ACSF2 CAPRIN1 CSE1L GART
Column: txd-11-e1800-s001.pdf-17-NUBP2

Genes (40): TTC5 ABCE1 USP9X STAT6 RAB32 PPP1R12B EXOSC6 PTPN11 NUDT19 ACAD8 CDSN PRMT5 TRADD ALKBH5 RETN SEH1L MLF1 RBP1 PEA15 MAP2K3 NDUFB9 UBE2J1 SGTA EIF2B2 LAMTOR2 RPA3 MRPL49 CMAS EPN1 RNF213 C11orf68 NEK7 GATD1 PMPCA TOM1L2 EXOSC4 PTX3 DAP3 DHRS1 PGM3
Column: txd-11-e1800-s001.pdf-18-RBMS1

Genes (39): FCGR1A MRPS7 ITGA2 LACTB2 PGAM5 MRPL44 OAT PFDN5 STK4 NCKAP1L MRPL14 WIPF1 PELO SIGLEC1 AASDHPPT MRPL13 METAP1 MRPL11 CIB1 ANPEP COMTD1 VWA5A SLC39A7 TRAPPC5 PSME3 FGF2 NUDT3 HNMT MANF CCL21 SCFD1 PRNP PLAA VSIG4 RAVER1 AGFG1 YOD1 ADAMTSL4 SERF2
Column: txd-11-e1800-s001.pdf-19-LARP1

Genes (12): MRPS33 BROX PYCR2 MRPS35 SFTPD LAIR1 MRPS28 SIGMAR1 MRPS18B BPIFA1 MCM7 JPT1
Column: txd-11-e1800-s001.pdf-20-PLAUR

Genes (23): SCN2A DDX3X H3-7 EIF4A2 LMCD1 PCK2 ACTA1 RAB8B HBB CD163 CAP1 DDX5 EPX H2AX WARS1 SFN TNC ETFA RALY CCL4 ACTC1 GNB4 RBMXL1
Column: txd-11-e1800-s001.pdf-21-Alternate_ID

Genes (39): CTSH SEC24C CYB5A PRDX4 HAPLN1 MPST CD55 ALDH1B1 GRHPR ECHS1 CLIC5 RPL28 PALLD PARVA NDUFA9 S100A6 RPL14 MDH1 ESD GSTK1 SERPINB9 RNPEP KHDRBS1 PSME1 TXNDC5 PHGDH EEF1D DECR1 AKR1B1 SDHA ECI1 GAA COTL1 MTARC2 RASIP1 SNRNP70 SUCLG2 ACAA1 PGLS
Column: txd-11-e1800-s001.pdf-22-ACAN

Genes (40): EIF3I HEXA NDRG1 EPPK1 ACAT2 PLS1 SF1 HEXB APOL2 GUSB GC ACOT9 HIBCH HSPB6 ALDH7A1 ANP32A PDLIM5 STAT1 PRCP GALK1 CLIC2 APEX1 GSTM1 PPA1 HINT1 QDPR DDRGK1 PYGL FARSB NIBAN2 VCAN USP5 NDUFS1 QARS1 IDH3A LRRC47 MARCKS AGR3 EEF1B2 LRPPRC
Column: txd-11-e1800-s001.pdf-23-ENAH

Genes (40): ME2 SEC13 ATP6V1G1 SRP9 PSMD5 C1QBP MGST3 TWF2 GNS ACO1 CASP1 DDAH1 CTSC PPM1F DLAT GSTM2 MAPRE1 ATL3 NHERF1 MAN2B1 RAD23B SERPINF1 HLA-DPA1 SHMT2 NECAP2 ALDH3A2 NARS1 HLA-DPB1 CORO7 CLIC4 SSBP1 PURB GLOD4 NIPSNAP3A PXN DUT PLIN3 HLA-DQB1 ITGA5 ADH5
Column: txd-11-e1800-s001.pdf-24-CMPK1

Genes (40): ETHE1 DHRS7 NTPCR KGD4 TOM1 PTPA GGT5 TACSTD2 MFGE8 PSMB6 SLC34A2 RPL29 NDUFV1 PCCB PAXX GMPPA RBM3 GSR GBP1 ADSL PGM2 PSMD13 SAMM50 NDUFA2 PRPSAP1 AZGP1 FAM120A MAP1S USO1 SLC25A11 HAGH GFUS CDK5RAP3 GPD1L CPVL HDLBP ISOC2 PDLIM3 NNMT OSTF1
Column: txd-11-e1800-s001.pdf-25-TMED7

Genes (40): APOBR FUCA1 UBXN1 RARRES2 AARS1 PDAP1 PEPD CYC1 UQCRQ PAPLN NT5C ALOX5 MZB1 NIPSNAP2 LANCL1 PDLIM3 SUCLG1 ENG GLRX LSP1 XPO1 RNASE2 SMTN OAS3 SPR NIT2 CYBB PSMD6 MGST1 COX5A SFXN1 HUWE1 DAG1 PLEKHO2 SNRPB2 NAMPT PAICS EVL TRAP1 SEC23B
Column: txd-11-e1800-s001.pdf-26-STOML2

Genes (39): SCP2 C1QC SIAE H6PD PTPRC PIGR PLA2G2A LSS NUCB1 ACADS GIPC1 PMPCB BTF3 STAB1 ASL FARSA GSTT1 NUDT16 ADIRF MTDH RO60 SGSH HMOX1 SCCPDH EIF4G2 ATP6V1H MAP2K2 EFHD1 IGFBP7 CTSA SCPEP1 SH3GLB2 MARS1 MAB21L4 HMGN1 QSOX1 GLUL COASY NAAA
Column: txd-11-e1800-s001.pdf-27-MRC1

Genes (42): APOC3 BLMH CPPED1 PSMF1 GCHFR BAX EMILIN2 IQGAP2 PTPN1 PAFAH1B3 EIF6 FDXR TBL2 ABCD3 EPRS1 CYB5B PYM1 MYO1F DNAJC8 MX1 MYDGF CEACAM8 RFTN1 CNP ERO1A PCOLCE UBE2L6 MYO1G PCYT2 EML4 NIT1 CNPY2 GMPPB ADK CRYL1 GPS1 NANS CTSL AIMP2 GM2A TFAM GSS
Column: txd-11-e1800-s001.pdf-28-PMVK

Genes (38): WAS HTRA1 NAGLU LHPP UQCRH GUK1 CYP27A1 BKGD ARSA BST1 SLC3A2 TRIM25 SYNGR2 HMBS PNPO DNPH1 TARS1 NAXD TIMM50 DNAJA2 TOMM40 UBA2 THSD4 GSDMD GPD1 CYGB ME1 CUTA OSGEP EIF4E2 NSDHL MDP1 ACADL CAST CFI SDR39U1 NIBAN1 NUBP2
Column: txd-11-e1800-s001.pdf-29-LRPAP1

Genes (37): CD177 S100A13 AGPS PCNP PLBD2 NXN PRG3 MAP2K3 RNASET2 NAGA HINT2 DFFA CMPK2 PTPMT1 NDUFS6 HSPB7 GART IL4I1 NAXE BID DIABLO GOLPH3 TIGAR PGM3 PHPT1 ALPL ALOX15B OCIAD2 FLAD1 TRMT112 BOLA2 SIRPA GSPT1 DPP3 SHPK DARS2 AASS
Column: txd-11-e1800-s001.pdf-30-SEC24A

Genes (33): S100A10 ARPC5 HIBADH RPL38 SET QPRT SULT1A3 HBB PTMA TES RAB5B U2AF2 RPL21 PSMB5 GRB2 G3BP1 SAP18 CCT6A RPS26 GNG12 CYRIB LOC102724023 NDUFS3 H3C1 RPL32 DDB1 ST13 BUB3 FMNL1 RPS7 RPS20 SOD1 RPL9
Column: txd-11-e1800-s001.pdf-31-MICAL1

Genes (34): ISOC1 EIF3F UBE2L3 DPM1 ECHDC1 EIF3G SNU13 NDUFS2 SNRPD3 PTMS NDUFA6 SNRPA1 EIF4E MTCH2 MAT2A RTRAF TXNL1 LAMTOR1 SSR4 TXNRD1 SARS1 NDUFS8 PSMC4 SNRPF PSMC6 RNASE4 DYNLL2 EIF3L MAGOHB SH3GLB1 LYPLA1 PSMC2 PTGES3 EIF3E
Column: txd-11-e1800-s001.pdf-32-NSFL1C

Genes (37): UBE2K TSN ARL3 ATP6V0D1 NDUFA12 G3BP2 MTAP PEX11B LAMTOR3 PRPSAP2 TXNDC17 SBDS MYO1D COPS6 SNRPE RPS21 RBPMS LSM6 COXFA4 FAF2 NAP1L1 PRKRA UBE2I NCEH1 NDUFA5 IST1 GLB1 GMFB COPE NDUFV2 COX6B1 CNBP LSM8 IMPA1 SKP1 NDUFB4 HMGB2
Column: txd-11-e1800-s001.pdf-33-ATP6V1E1

Genes (13): PFDN6 GALM ACADSB COPS8 ACP2 ABCE1 DPM3 NT5C2 CSE1L COPS7A HARS1 KCMF1 AGK
Column: txd-11-e1800-s001.pdf-34-CYP51A1

Genes (42): STAT3 KRT10 PRKAR2A S100A10 LMNB2 ANXA1 POR TST NES DDAH1 LDHB ATP5F1B TES PTBP1 LAMA3 FLNA GPI PRPS1 TUBB1 EEF1D APEH NARS1 PRPSAP1 GRHPR TNS1 APRT ADIRF GNAQ LAMB3 TF PPIB NME2 DCXR GPX1 SEPTIN11 LCN2 RAD23B EHD2 EHD4 ELAVL1 TBXAS1 RPS10
Column: txd-11-e1800-s001.pdf-35-Alternate_ID

Paper: PMC12073932
